Paper: PMC4600971
Gene lists read by software from the paper's tables and supplementary files (Rummagene). Names were converted to human gene symbols, whatever the organism studied; row order is not kept.

Column: srep14521.nxml--Marker
Caption: expression (β -1.099, SE β 0.531, p-value 0.040) in muscle when compared to EU (**Table 4**)  South Asians have higher muscle CD68 and lower CCL2 gene expression compared to EuropeansCD68CCR2MPOTNFαCCL2CCL3IL-8TLR4NLRP3
Genes (7): TLR4, CD68, CCL3, NLRP3, MPO, CCR2, CCL2
